Source: Rummagene, which extracts columns of genes from supplementary tables. Genes are given as human symbols even where the study used another organism, and not in the table's order.

Genes (17): AURKB, CCNA2, GADD45G, GINS1, LIG3, MTF2, ORC6, POLA1, POLD4, POLE4, PRPS1, RFC5, RMI1, RRM1, SRSF1, SUV39H1, TNPO2
Column: crc-22-0168-s01.docx-0-Genes

Paper: PMC9648410
